Source: Rummagene, which extracts columns of genes from supplementary tables. Genes are given as human symbols even where the study used another organism, and not in the table's order.

Genes (5): ENO3, PRAME, SI, SLC6A1, TBXT
Column: 41598_2023_Article_30606.nxml--Metric

Paper: PMC9985652
